Gene lists read by software from the paper's tables and supplementary files (Rummagene). Names were converted to human gene symbols, whatever the organism studied; row order is not kept.

Genes (85): BMAL1, CIRBP, CLOCK, CRY1, CRY2, DNAJA1, DNAJA2, DNAJA3, DNAJA4, DNAJB1, DNAJB11, DNAJB12, DNAJB13, DNAJB14, DNAJB2, DNAJB4, DNAJB5, DNAJB6, DNAJB9, DNAJC1, DNAJC10, DNAJC11, DNAJC12, DNAJC13, DNAJC14, DNAJC15, DNAJC16, DNAJC17, DNAJC18, DNAJC19, DNAJC2, DNAJC21, DNAJC22, DNAJC24, DNAJC25, DNAJC27, DNAJC28, DNAJC3, DNAJC30, DNAJC4, DNAJC5, DNAJC5B, DNAJC6, DNAJC7, DNAJC8, DNAJC9, HIKESHI, HSBP1, HSBP1L1, HSF1, HSF2, HSF2BP, HSF4, HSF5, HSP90AA1, HSP90AB1, HSP90B1, HSPA12A, HSPA12B, HSPA13, HSPA14, HSPA1A, HSPA1B, HSPA1L, HSPA2, HSPA4, HSPA4L, HSPA5, HSPA8, HSPA9, HSPB1, HSPB2, HSPB3, HSPB6, HSPB7, HSPB8, HSPB9, HSPD1, HSPE1, HSPH1, IFT25, PER1, PER2, RBM3, TP53
Column: EMBJ-39-e105604-s001.docx-0-Gene
Caption: CIRBP transcript level, which is upregulated at 28°C but unaffected at 18 and 8°C (**Appendix Table S1**)  Appendix  Click here for additional data file

Paper: PMC7667876
